Paper: PMC12132246 (part 1 of 10)
Source: Rummagene, which extracts columns of genes from supplementary tables. Genes are given as human symbols even where the study used another organism, and not in the table's order.

Column: media-2.xlsx-DDA_R1-Unnamed_3
Genes (1404): THBS3 COL1A2 ABI1 GART TTC1 MAP7D1 PHF5A PAFAH1B3 UFD1 RBM12 HNRNPF EIF2A AGO2 HDGFL2 SZRD1 GNAS NAE1 UGP2 FARSA RBM39 ESD YWHAE VPS26A RAB3GAP1 CBX5 PRKG1 SNX1 PYGB VPS26C PFDN5 PALLD AP3S1 RABGAP1 MT2A CDC37 LTBP3 POLR1A KRT1 CAND2 USO1 ISYNA1 PPP2R2A SEMA3D CBL GNB2 DCTN1 UBE3A EIF6 SUPT4H1 GALK1 SF1 ACO2 CAMK2D YAP1 RBBP4 SUMO3 MTHFD1 AKR7A2 KARS1 DTYMK IGFBP2 CFL1 YBX3 AP2A2 RPL5 DNAJA1 FBLN1 GPC3 TATDN1 CST3 LRRC20 CLIC4 UBR4 DBN1 TUBB2B GEMIN5 CRLF1 CAPNS1 RHOA ANGPTL4 MCM6 NOLC1 ACTN4 MAVS NUCKS1 SMARCA5 GANAB ZW10 PAFAH1B1 PURB TGFB1 THOP1 SUPT6H DHX15 PDLIM1 LRRFIP1 SDCBP MBNL1 CLEC3B SRSF4 DDX6 RPA2 DIS3 THBS4 DIAPH1 TCEA1 EXOSC1 USP39 RPLP0 TUBB6 PRKDC DNAJC17 SPAG9 MCTS1 MYG1 YARS1 EIF2S2 PCBP1 HNRNPL SF3B4 SMS LAMTOR2 HNRNPD MTREX SMAP1 SRR TFPI SNX6 WARS1 WDR5 LSM12 HDLBP PSMA6 WDR43 GGA3 H4C1 PSMG1 ARID4A CHMP2A H1-4 CLTC TUBA1B MID1 RAB7A CCDC43 EIF5B LMNB2 CKB KDM1A RTF1 GNB1 PLEC COL6A2 TMA7B RPS3A EIF4G2 CNDP2 S100A11 APRT TUBA1C DYNC1I2 GASK1B RAB10 PSMB7 BLVRB DRAP1 RPL10A PDCD10 CTNNB1 ARHGAP1 FLII THY1 ATXN2L EZR YWHAG PNN USP48 HNRNPA3 TJP1 PRPSAP1 CLASP2 PAICS NOP56 AIDA LSM8 PSMD1 SPR BUB3 DNPEP PSMD3 SPAG7 CKMT1A IRF2BPL CUL1 COPS8 PKM SPTAN1 DNAJA2 CHST14 COL3A1 TES RPL14 CCN2 UBE2D3 ACIN1 UBA3 SPTBN1 PSMC3 ITIH4 SARS1 ESYT1 GTF2I BCAR1 ILKAP LSM6 DTD1 ARID1B KPNB1 NSF MET H1-0 VCP RBM3 RPL18 HNRNPR LRRC59 LYPLA2 POLR1C EIF3F NELFE EML4 CTPS2 MAGEA4 HDGF ABCF1 DDAH2 TSG101 NUDT21 PFDN6 HOMER3 NUCB1 CSTB NASP EFHD1 APOE DNM1L RPS15A PSMA1 TP53I3 CAND1 GDF15 CTNNA1 PSMA7 PDIA3 ARPC3 XRCC4 LDHB NMT1 NPM1 SNRPD3 CLUH HDAC1 TBCD PAXX ARF4 PFAS SERPIND1 ATF6B RBMX PICALM ANKRD40 ITPA EEF1G COL11A1 UBLCP1 RAC1 TPI1 TXNRD1 CNBP SEMA3C SARNP FASN EIF1AX RPL6 MRI1 NUCLEOLIN EIF2S1 B4GAT1 NRBP1 HMGB3 PTBP2 HBB ITM2B TGFB2 LAMA5 BTF3 SNRNP40 LUC7L3 FKBP3 ARIH1 DYNLL1 LASP1 HMCN1 NME1 NHERF1 ARHGAP17 ACOT13 QARS1 OSBP KPNA4 RNH1 CDC42 G3BP2 USP14 COL18A1 PPP1CB PGLS RANBP1 FN1 KLC2 HSP90B1 API5 TLN1 MED24 CHMP4A EWSR1 MOB3A SNRPE ETFA SLK CMAS CAPN1 NIBAN2 MMP10 DPYSL2 ARPC4 COL12A1 EEA1 LRRC47 MYH9 IMPDH2 PAK2 ARPC2 STAMBP EIF2B2 HNRNPUL2 PHGDH MDH1 GSTP1 ADGRL2 EIF2S3 DYNC1LI2 SEMA3F DCUN1D1 PRPF40A CHRAC1 PSMD14 UBE2O GNL1 ACBD3 CPSF7 H1-2 PTBP1 RTRAF DDX21 RAN APLP2 DDX42 CLTA SHTN1 ELP1 SF3B2 UGDH STIP1 RPL4 NAP1L1 SNX2 PUM1 DIDO1 PLCG1 NOP58 IST1 NAA15 IGF2 MYL12B SAFB PSMB1 PFKP SMARCE1 IPO4 PPP1CC SRP68 LAMB2 ALDH1A1 PLS1 PSMD6 ACAT1 ADAM10 NME3 CRMP1 LAP3 FKBP4 GSTO1 VIM USP8 ASNS GNAI1 VBP1 PDAP1 METAP2 ECPAS SEPTIN11 XPO5 KPNA2 LUC7L2 ITIH2 TRAP1 SF3B1 ACTA1 PFDN2 RAE1 VAT1 PPP1R12A KIF21A GPC1 DCTN2 EIF5A DBNL SP140 YBX1 CCT2 EIF3E PRPSAP2 AIP UBE2T RPL19 DENR LUC7L CLU VPS37B PLAT PTMA EEF1A2 SEC13 DDX17 YWHAQ TRIM28 EPHA7 HSPA8 SF3B3 WASL EPS15 SND1 SMC1A APOH RPLP2 DDX3X IPO9 OSGEP SRP14 DDX1 G3BP1 PTK7 HSPB1 TP53RK STX12 RANGAP1 MANF SEPTIN2 ESYT2 PGM1 MOB4 PIN4 IQGAP1 IAH1 USP15 RPS11 CKAP5 NAMPT SF3B5 C4A CLASP1 PSMD4 PRPS1 DDX39B U2AF2 RAP1GDS1 GTF2A2 H2BC12 CCT3 WDR13 PREP HAT1 LIMS1 PDGFC LZTFL1 ME2 XPO7 CSNK2B TRMT112 RPL12 GNAI2 SNRNP70 PHF6 RPL7A NAP1L4 GTF2F2 OGA IGFBP4 PPP1R7 TBC1D15 MTMR6 CRIP2 KIF5B PFKM RAB11A COPS4 UBL4A ACOT7 STRN3 AP1S2 PLPBP SBDS PSMC2 TOM1L1 TLE1 PAM APPL1 MT1X HARS1 COPE GLMN VASP VPS36 SMC4 IDE ATG3 CFL2 BASP1 COL1A1 MPRIP TENM3 PCBP2 CDV3 GFPT1 RACK1 ACTR1A PDLIM5 FLNA C3 MOB1B DRG1 UMPS WDR11 CSRP2 F2 ANXA11 GNPNAT1 UBAC2 ADISSP UBE2Z EEF1D NARS1 DDX23 NIT2 VARS1 DNAJB4 VPS35 ANXA2 DARS1 PUF60 EPHA2 NANS CCT6A MACROH2A1 TPD52L2 RAB1A PCMT1 NPEPPS EIF4A3 NAGK NUP93 RPL9 FERMT2 USP7 GAMT ACTBL2 PTPRS TAF15 EIF2B4 SEC24B TUBG1 PCNP PITPNA ROCK2 ILF2 LGALS3 RNMT CCDC80 PRRC2C LANCL1 MARS1 ARPC1B ACTR3 ARFIP1 CNN3 PPIB VTN CAPRIN1 ZFR CDK1 CAP1 UBE2E3 SEC31A MTA2 RPA1 PARP1 METTL3 COPG1 EEF2 ARCN1 ITIH3 HEXB RPS3 XPO1 PGD PAPSS1 HEXIM1 HP1BP3 FLNB TBCB AKAP12 COPS3 STAM GC RPSA HSPA2 MMP11 DDX18 RPL22 YWHAZ EXOSC8 SF3A2 TUBB4B ACTG2 CRKL UCHL5 NSUN2 BZW1 EPN2 PSIP1 RPL15 STAT3 TAGLN2 CENPV STRAP MIF ARPC5 RCC1 EFTUD2 RNASEH2A EIF3A GLO1 NECAP2 TMPRSS7 ATP6AP2 PARK7 CPOX ETF1 GTF2F1 PFN2 PRMT1 PSME2 NUDCD3 ADSS2 CPSF1 EXOSC4 TIA1 SRI RPS4X UBB PMM2 MACF1 SMC3 MVB12A AHCY SF3A3 HCFC1 HDAC2 RPS27 RPL7 ACTB TBK1 ALDH7A1 PTPRF RELA MDK ACTN1 ELAVL1 RTN4 CAD GCN1 IGBP1 IGF2R RPL23 CCDC25 PA2G4 FARSB AP1S1 SSRP1 NAA50 NPLOC4 GABPA CHD4 PPP1CA GGH CCAR2 TPT1 FSD1 FAM3C FKBP5 ZC3HAV1L TFCP2 TENM2 CLEC11A KRT9 IGF2BP3 HSP90AA1 SCYL2 STAG2 HNRNPA1 MATR3 WDR77 CCT5 RBM8A AKAP8L RSU1 AIMP2 SNU13 RPS16 CLIC1 EEF1E1 PAIP1 AHNAK A1BG ZNF706 HUWE1 PDS5A DOCK7 CNOT9 LSM7 CBX1 RPL3 DHX36 STAT5B EIF3M RUVBL1 ATP6V1A ALB ST13 PLCG2 GAPVD1 SGTA RPL27 SERPINE1 ADGRG6 POLR3C HGS KNG1 TUBB8 EIF5 ACTR2 CYRIB SEMA3A ATP6V1E1 LRRC40 RPS2 MCM7 TIAL1 HBA2 SSB TNPO1 NUDCD2 PRDX3 PSME3 TIMP1 IPO5 NRDC KHDRBS1 TUBB2A IARS1 RBBP7 SEC24C SNRPD1 IGFBPL1 PPFIBP1 MCMBP CLSTN1 GINS1 OXR1 HOOK3 NUDC NOTCH3 GIT1 PHACTR4 AARS1 LTBP1 H3C1 CDK2 PSMB6 CCT4 RPLP1 FUBP1 RAB21 TRIP12 TBCC WDR1 CHORDC1 NCKAP1 HSP90AB1 GARS1 PLG ATXN10 BZW2 DDI2 NDRG3 PACSIN2 FSCN1 CHMP1A ALDOC OTUB1 SHMT1 GSTK1 PDIA6 CPSF3 SORD SMG8 MSN MRTO4 RPL30 CFI RCC2 OGFR ERP29 ANK2 RDX GSN TCP1 IMPA1 CAPZA1 PPCS EPS15L1 APP NLE1 FEN1 PSME1 ASRGL1 VAPA DDX19A CCT8 PDS5B RPS14 SFPQ UPF2 EIF4A1 PSMA4 DDX5 IGF2BP1 LRRFIP2 H2AC4 SUPT5H AIMP1 RAB5C RANBP2 TXNL1 PYGL STXBP1 MAP2K1 ENO1 LRRC57 MGAT5 METAP1 TSLIG3B EXOSC7 CSRP1 GOLGA3 COL6A3 AP2A1 LUM RPS20 KRT2 LSM2 PSMB2 YTHDF2 EHD4 UBE2K SF3A1 KPNA3 PPT1 RAP1B COPS6 MAT2A ENY2 NCAPD2 COL6A1 SRSF1 NAA10 PSMA3 SERBP1 SRP9 PSMD12 UBA2 TOP1 TRAPPC3 CNN2 ADSL ALDOA MFGE8 DCTN4 SUB1 JPT2 TP53BP1 UPF1 CD81 GDI2 XRCC6 HNRNPUL1 MRE11 MVD PSMC5 PGK1 PDIA4 SUPT16H PSMD13 HSPA4 CCAR1 HNRNPDL DUT CSTF3 GAPDH RPL23A PLIN3 TUBA1A STMN1 CAP2 PAK4 BUD31 LSM3 ARID1A AP3M1 PFN1 ELAC2 VCL TIMP2 HK1 KTN1 KCTD5 HSPH1 C9 RSL1D1 GOLPH3 IPO8 COCH CMPK1 HSPA1A TPM4 NUMA1 ARF3 SRRT PSMD2 GSK3A BCCIP PPME1 DNAJC7 CLIP1 AP3B1 CTPS1 NACA EPRS1 PSMC4 MYADM PSMD8 RBM10 SMU1 A2M NAPA PABPC1 OPA1 ACTR10 PCNA AHSA1 GMPS PPIC UFL1 COL5A2 PPID CHMP1B H1-3 SUGT1 GYG1 BLVRA THBS1 DEK MMP15 NSFL1C HSPG2 PPM1G EEF1B2 MSH2 POSTN COPB1 CORO1B WDHD1 XRN2 AP2M1 LMNA EIF4A2 SNRPA1 ECHS1 BAG3 HEATR3 RNF114 FKBP1A CSK ARHGEF7 MDH2 SWAP70 SRSF7 EIF3I PPP2R5D HNRNPK VTA1 SERPINB6 LARP7 RPS25 ADAR APEX1 FBXO2 LIMD2 TOMM70 PSMA2 MAP1B TFG PDCL3 PRKAR1A PLAA TIMM13 DNM2 RRP9 EFHD2 EXOSC5 SRSF3 RPS12 EIF3D HMGA1 FUBP3 GPI HNRNPH1 DNAJC9 LGALS1 HNRNPA2B1 HSPD1 LTBP4 PPP5C PSMG2 RAP2B FAHD1 ECHDC1 AFP ADAMTSL1 SF3B6 EPB41L2 RNPS1 GRN STAM2 FNBP1L RPS8 DACH1 TKT CBX3 PSMC6 CARM1 GNE DCK ATIC ACP1 UBE2L3 ISG15 SRM ALDH9A1 ENAH PCBP3 SEPHS1 HMGB2 PLOD1 NRG1 HSPBP1 PGAM1 MAP4 UBE2M PSMB4 ANXA1 C1QL4 TWF2 FN3K PPP4R3A SH3GL1 MDC1 PPIA UBTF PSAP HGF CORO7 ADH5 TCOF1 SIRT6 AKR1A1 PLP2 UBE2S TUBB3 SMARCC1 TRIM25 EIF2B3 TMEM132A PRDX1 EHD1 GRHPR FIS1 TGOLN2 HNRNPM USP5 SNRPD2 TARS1 ENSA DSTN PPA1 MCM2 EIF3K FGF20 MAGOHB RBM25 POLR1D CUX2 SEC23A ISOC1 SYNCRIP LOXL2 ILF3 CARS1 ACTG1 UTRN LSM5 GSTM3 RPL29 FUS KLC1 UBA6 ROBO1 ELOC SBNO1 MARCKSL1 ARID3A VPS4B SEPTIN8 CUL4A SMC2 NUP155 GCA OLA1 EIF4G1 LYPLA1 ANGPT2 H1-5 EIF4E AGRN MBTPS1 SEC22B HNRNPU SCFD1 AGFG1 CYCS LUZP1 DKK1 HSPA5 KHSRP EIF3L DYNC1H1 IPO7 SEPTIN7 CSDE1 PSMC1 ATP6V1H SAE1 PRKAR2A C7 NUP50 PRPF19 COPS5 LARP1B COPA POLR1F TOX3 PABPC4 GSPT1 ARHGDIA USP10 RPRD1B PSMA5 PATL1 PTPN11 COPZ1 PPP2R1A UBE2I LARS1 CAPZB RPS13 SEPTIN9 SRPK2 ZNF207 RARS1 SNRPA DNMT1 PRPF8 RCOR1 AHSG CUL5 EIF3C RANBP3 AP2B1 PSAT1 PLCB3 VPS29 LDHA PSMB5 PKN2 WDR4 RPL8 ROCK1 AP1B1 COL5A1 TRMT6 CCT7 ATP6V1C1 WDR82 WDFY1 HNRNPH3 POLR2E PITPNB UBE2V1 SNRNP200 CPNE1 ACLY NME2 MVP CPSF6 MCM3 SRRM2 CAST BAG6 KPNA6 PDCD6IP EIF3H FLNC BCLAF1 TFRC RBX1 LMNB1 HNRNPAB SNRPB ZRANB2 AP1M1 PSMD7 EIF3B RTCB SPIN3 PSMD11 PPP2R5E ACACA CLINT1 PPWD1 UBE2E1 ACTL6A USP9X PHF14 MAPRE1 DNAJB1 HNRNPC GSR MYL6 ZNF326 MYH10 DYNC1LI1 CHMP5 IWS1 APOB MAPK1 HEBP1 ITIH1 FAT1 RUVBL2 QSOX1 TUBB1 DCPS UBE2N STK26 PPP2CA COPS7B BTF3L4 TALDO1 OGT UBA1 HSPA9 HMOX1 BAG2 EDF1 ALYREF DHX9 CIAPIN1 ABCE1 NONO TGM2 EIF4B PSMB3 UNC45A STAT1 DAZAP1 AFDN KRT10 DDB1 RPS18 DST UBQLN2 COPB2 ATP5F1A ASH2L THRAP3 ATRIP COPS2 ERH PLRG1 CHST11 TCERG1 SERPINF1 G6PD RPS5 CSTF2 RECQL PDCD6 DUSP3 LCK MCM4 XRCC5 RHOC HMGB1 RACGAP1 PRMT5 DNAJC8 RPL11 QTRT1 CAPZA2 PSMD9 GLG1 H2AZ1 UBQLN1 GRWD1 RNF7 H2AC11 PSMD5 CACYBP PPP1R8 PPAT HFE RPS23 RRM1 RPS26 ANKFY1 TIGAR PARVA UBFD1 SNRPF PRDX6 CYFIP1 GPHN TUBB GET3 EIF3J TNPO3 DPYSL4 TMPO SNX9 EEF1A1 CUL2 SMARCC2 QRICH1 HSPE1 MCM5 CUTC TPR CORO1C PSPC1 MTDH CSE1L HPCAL1 APLP1

Column: media-2.xlsx-DDA_R2-Unnamed_3
Genes (1538): STAMBP CLASP1 DKK1 TUBB1 RPS20 NSUN2 SSB CHMP4A TUBB2B UBE2E3 GEMIN5 AHSA1 RPS9 COPS8 RSU1 SHTN1 SYNCRIP PSMA6 LGALS1 FSD1 GSK3A DNAJC17 TFPI ARFGAP2 HK1 AIMP2 EIF3L TUBB3 SRP54 APOH GYG1 ACTN4 EZH2 PPP1R7 API5 RAB7A POLR1A CCT2 XRN2 VASP ME2 GOLPH3 TENM3 GNPNAT1 AHNAK2 PLEC TCEA1 PPP1CB ERP29 PSME2 ASRGL1 PRMT1 SFPQ EIF3A EIF1AX GNA13 RBX1 DSTN PPP6C DDX23 DAZAP1 APLP1 SEPTIN8 RPL13 RBM12 PBDC1 AKR1A1 CORO1B LRRC47 EEF1E1 ALB ZNF207 ST13 CNN3 STAM PLCG1 GARS1 CAST MATR3 PUS7 GPC3 PSMG1 IPO9 IMPA1 DDAH2 IREB2 YBX3 DHX36 TFG XPO7 TCERG1 RPL5 STXBP1 GIPC1 IGFBP2 C9 EIF3E CCT7 RPL23A RANBP3 YBX1 GART ARPC3 MSN AFDN PSMB3 SEC24B HERC4 RPS11 SMG8 RPS6 RAP1GDS1 SCFD1 H1-3 SRR DYNLL1 DDX21 RPL19 AP3D1 PLP2 AKR7A2 SPTAN1 CPSF6 ACTC1 SRSF9 SWAP70 COPS4 FUBP1 GTF2F1 MYH9 ITIH4 PSMD3 ALDH9A1 GPRIN1 HCFC1 RBM4B RNF7 TMPO SF3A2 SEMA3A TFCP2 MFGE8 COL3A1 TMOD3 CWC27 MAP1B USP5 IRGQ TPI1 RAB21 CNN2 WDR43 SERPINB6 CACYBP BLVRB CPSF1 TFRC HOMER3 EIF4B CCDC43 UBE2E1 ADGRG6 IGF2BP1 PSMD8 PFKP NONO CCDC25 RPS26 PGM1 SEC22B EIF2B2 TOP2A TNPO1 H1-4 HSPB1 ECHDC1 PHGDH HSPA9 SNRPB SLC38A10 USP9X GRWD1 IGF2 EFEMP1 G6PD UMPS CIAPIN1 COPB2 PAFAH1B1 CBX1 NPEPPS PSMD14 NUCLEOLIN RARS1 THOC1 RFLNB RCC1 UBE2I PCNA ADH5 SBDS UBB SUPT6H KPNA4 GC WTAP SEC23A PYM1 LSM8 SNX6 EIF3M VCP UBL4A TGM2 PTMA PGD DPYSL4 RPA1 CAPN1 CSK IDE CTDP1 RPL13A GSTK1 TSN PHF5A RNPS1 SND1 NCOA5 SMG6 MAPRE1 NOP56 SPAG9 TRIP12 GLMN HMGB3 TPM4 PSMD11 PSMC6 BAG6 DACH2 CHORDC1 EFHD1 CLIC4 KIF21A TNPO3 LUC7L3 RPL37A EPS15L1 NUCB1 TXNRD1 KDM1A PSMB1 ARID1A PRKDC RPL14 APEX1 C5 RCL1 STK26 ADAMTSL1 PSMG2 EIF6 NELFB DIAPH1 EXOSC8 PRDX4 LOXL2 PPP1R12A SMARCA5 COPA VAPA VBP1 GATAD2A OLA1 KRT10 AP2A2 HNRNPAB ALDOC GMPS SMARCC1 SEPTIN7 TP53RK EEF1A2 STAT3 ALYREF RPL27 NCK1 ZNF622 SARM1 CUL5 SRM PPA1 MVP TARDBP SNRPD3 ACTR2 APP UBE2D3 VPS36 PDCD6 FSTL3 TPR RPL4 SERPINF1 NUP93 GTF2A2 EEF2 UBAP2L CXADR COPS3 CSTF2 CPNE1 VPS35 UBE2N DENR H2BC12 DYNC1LI2 PRPSAP2 SNU13 VPS33B MARCKSL1 DCTN1 KPNA2 H2AC20 PSMC4 HP1BP3 DTYMK ACTR1A PCBP2 RPS4X COL6A3 LAMB2 PFDN1 HNRNPD KRT1 XRCC6 HARS1 LRRC59 ITIH2 TIA1 CLEC3B NHERF1 COPS6 SSRP1 CHGB DNAJC7 SERPIND1 HNRNPUL1 COMP RPL7 TRAP1 PLPBP G3BP1 SF3B6 ANXA2 NHLRC2 CAND2 HSPD1 LGALS3 DDX17 MCM6 MPRIP ARIH1 PSMC2 YWHAE DDX5 UGDH ESYT1 TRIM28 MOB4 AHSG EXOSC9 PLS1 NELFCD RSF1 SORD NOP58 DPYSL2 MAGOHB METRNL EIF3D ESD CHMP5 SMC1A TBCB RTCA TSG101 DCPS SNRPE BLOC1S3 NAMPT CRMP1 SMS SERPINA1 EIF3K ATP1A1 SAP30BP MTHFD1 EPB41L2 SF3A3 RPLP0 SMARCA1 FTO CUTC LTBP1 CTPS2 CCDC80 NUP62 H4C1 YARS1 HK2 QSOX1 RAB1B MCM4 SRP68 NUMA1 CHD4 BMP4 EPHA2 LYPLA2 UBTF HABP2 RHOC PDLIM5 KHSRP SEC13 IFIT1 LIMS1 PRKG1 POLR1F RAB6A SEMA3F TBCD EPN2 PYGB HNRNPA3 SMU1 CAPZA1 CLIC1 PRPS1 ASNS TSLIG3B SHC1 KNG1 MRTO4 EEF1G C3 SEC31A PNN CAP2 MTA2 AP3S1 SERBP1 TUBB SPAG7 A2M ATP6V1B2 AHCYL1 ZC3H13 TAF15 DRG1 TBCC NECAP2 PLAA ZFR ATG7 DTD1 VPS29 THBS1 NSFL1C IMPDH2 ATP5F1B GDF15 EGLN1 BZW1 LDHA COL1A1 MTA1 DDX3X VAT1 COPG2 DDX42 EWSR1 HSPH1 TRA2A CRLF1 TK1 ARCN1 CORO1C RAB2A DHX15 ETFA LTBP3 VPS4B CAMK2D ERH CCAR2 CSDE1 PPP5C PDLIM1 NRDC ITIH1 PPT1 EML4 CAP1 LARS1 PDGFC CAPRIN1 SF1 IPO4 CSRP1 THYN1 DDX46 ABR DNAJB4 RPL30 RPL3 TTC1 LRRFIP1 LSM7 GNB2 IARS1 XPOT PACSIN2 CCN2 RPL15 BCLAF1 PSMC3 CTSV C4A PSMC5 TTLL12 ISOC1 CAD RBM17 CRIP2 SMARCC2 GLG1 SNRNP70 LRRFIP2 KLC1 FLNC HFE RCOR1 ACTN1 ARPC1B MDH1 HIP1 EPRS1 SRSF7 LDHB THRAP3 DYNC1H1 PAXX CRKL PUF60 PFDN4 FAM50A ASPSCR1 LUZP1 TLE1 SNRPB2 EIF2A NAE1 NUDC FBXO2 MCM7 GSTP1 VIM PSMF1 TP53I3 NAA10 LCK TIAL1 PFDN5 OPA1 CHRAC1 PCMT1 ARHGAP1 UFD1 HPF1 FLII CLUH PPP1R8 PRPF4 ALDH1A1 PSAP GPHN DNAJA2 NPM1 LRRC40 RUVBL2 ADSS2 MPG SF3B2 RPS25 HNRNPC LUM CUL2 SERPINA7 ENAH ENSA PSMA2 CBX5 PPID SEPTIN11 YWHAZ DNM2 GASK1B USP48 METRN AKAP8L PPP2R2A NME2 PTPRS EXOSC6 AP1M1 GMPPB HNRNPA1 F2 HNRNPF GALNT2 KHDRBS1 SF3B4 EIF5B TOP1 COPS7B HNRNPH3 RAB1A USP24 PLRG1 COL18A1 WDR89 FASN RAE1 DNAJA1 RPS12 MDC1 BZW2 COL11A1 TKT ATP6V1A POLR2E FOXK1 RPRD1B RNASE4 HNRNPA2B1 PFDN2 CFL1 UBE2O NIT2 RPS2 MVD DBNL AP1S2 NCAPD2 AARS1 GANAB GIT1 CSTB PAM GGH PSMC1 PSMB6 HNRNPK PSMD12 RPS5 SMAP1 HBA2 GABPA TWF1 GMPR2 MGAT5 ACTR3 PREP TKFC RPS29 TUBA1C PRPF40A SNX1 L3HYPDH SPTBN1 EIF2S1 BAG2 COPE UBE2L3 TUBB4B SNX2 COL6A2 CYRIB ADISSP EEF1B2 RCC2 PRDX3 NCBP1 TJP1 AASDHPPT PAFAH1B3 ARID1B HAT1 PSMD5 TBCE SMARCE1 PGLS EDF1 LAMTOR2 TIMP2 MCM3 AGO2 MARS1 HMGB2 RTCB RNH1 H2AZ1 HSPA6 TAGLN2 RPS23 LAS1L MYG1 UCHL5 GET3 FUBP3 PPIL2 HEXIM1 MARCKS TUBA1B HMCN1 TRIO DNMT1 PLG CST3 SMG1 EIF4A1 PFKL MOB1B NAA15 ACACA UBA6 AP2B1 WBP2 ABCB6 NACA QARS1 GNAI1 VPS37B DCUN1D1 LSM3 METAP1 TES STIP1 DRAP1 HSPA1A PDIA3 TRAPPC3 EIF3I CHMP1A PPP2R1A CMPK1 AGRN CDC42 CLINT1 SAE1 GAPDH PDIA4 SPR U2AF2 RAB3GAP2 RNASEH2A FAHD1 ACTBL2 HSP90B1 PSMD13 RBMX EZR PTBP1 SNRPD1 GDI2 HDGF CAPZB UBE2M PAK2 OGFR GGA3 CARS1 TMPRSS7 ABCE1 COCH RUVBL1 ACBD3 YTHDF2 LARP1B PKM CHERP IRF2BP2 CSNK2B WDR1 HEXB CYCS RACK1 COL1A2 RRP9 UNC45A RPL11 PFN2 ZNF706 ABI1 SEPHS1 HDAC1 EPHA7 RBBP7 ACTG1 AHNAK CORO1A H1-2 ZRANB2 CLU TXNL1 AP3B1 GAMT ELAC2 AIP MACROH2A1 CCAR1 CUX2 SMARCD2 MT2A TPT1 KRT35 LARP7 NSF PGAM1 COPG1 SRI PDS5B ZFYVE19 PARK7 GPN2 VAC14 SUB1 EIF2S2 MCTS1 POLR1C SLK SNRNP40 TCOF1 DCTN2 BTF3 RPLP2 ARL3 PLAT NELFE TIMM9 HSP90AB1 S100A11 PTBP3 SNRPF ERI3 U2AF1 IST1 COPS5 MYL12B UBE2V1 SMARCD1 PPIC UBQLN1 KRT9 ACOT13 PABPC1 NAPA ATG3 GSPT1 WDR77 CKB KIF5B IGF2BP3 UBE3A SBNO1 STAT5B ENO2 WDFY1 PAPSS1 SHPK FBLN1 ALKBH5 DYNC1LI1 LCMT1 PTGES3 ARF4 VPS26A ARPC5 CLTA FAT1 SF3A1 PSME1 PDCL3 HSP90AA1 BROX FEN1 CLTC PIN4 PITPNA SEPTIN6 DDX6 H1-5 RTN4 TUBA1A SRRM1 H2AC4 LUC7L HDGFL2 CUL4A EIF4A2 TWF2 IPO5 SERPINF2 CFL2 MRI1 AP2A1 GLRX3 PHF6 UTRN BCCIP TUBB6 ETFB RRM1 EIF5A DPF2 APRT DCK HSPBP1 PRDX1 LYPLA1 RBM39 SEPTIN2 SKP1 DNAAF5 EEF1D NEDD1 RANGAP1 EPS15 YWHAG THOP1 H3C1 RMDN1 YAP1 HBB PSMD6 ATXN10 HSPA2 ACAT2 ROCK1 UBA3 H1-0 RBM8A MYCBP CUL3 GNE PITPNB ACTA1 UCK2 UBR4 KPNA6 ARHGDIA RAN UFL1 EIF3B EIF3H MACF1 PSMA4 USP14 FIS1 ARPC4 TBC1D5 SNRNP200 UBQLN2 KIF1A RPL22 PPP4R3A GPI ADRM1 PDCD10 PPAT DCTN3 ACAT1 PURB MAP2K2 ADAM10 RHOA JPT2 MCM5 EXOSC1 OXR1 BAX ISYNA1 EIF5 FUS DDI2 FBXL18 SDCBP LASP1 HMGA1 AIFM1 RPS15A PDS5A SIRT6 IGF2R GRHPR MAPK1 PSMA5 CNDP2 PPP2CA EIF3CL UBE2V2 MAP4 BUB3 AP2M1 DAG1 KRT2 XRCC5 SNF8 SLTM NUCKS1 PDIA6 USP7 CUL1 GNAS FERMT2 UBE2S ARID4A CCT5 SHMT1 EXOSC4 SARS1 RAC1 PFDN6 EIF4A3 DST UPF1 TRMT112 SH3GL1 RTF1 PCBP3 IQGAP1 GAPVD1 ILF3 PPM1G ZNF326 YKT6 IGF2BP2 CFI EHD4 C1QL4 CAPN2 VCL GCFC2 PAIP1 PRCC RSL1D1 WDR5 BICDL1 COPS2 UBFD1 PSMB7 IGBP1 BUD31 EIF2B5 ANGPT2 HMGB1 PRPF19 AFP DNAJC9 B4GALNT1 NANS LMNA RPLP1 MYL6 RPS8 SF3B5 RANBP1 DHX9 ATIC KLC2 AGFG1 FKBP1A ELAVL1 FKBP4 ADSL HDLBP HSPG2 WDR48 PPIA RAB3D ATP6V1C1 TUBB2A FKBP3 SUPT16H PPP2R5E FARSA PA2G4 ETF1 NOLC1 MTREX GNAI2 UBAC2 PRKAR1A SRRT ITPA ADAMTSL5 RPL10A CHST14 ELP1 RANBP2 NPLOC4 RAB11A PSMD2 GSTO1 EXOSC5 EIF2B4 CYFIP1 CLTB RAB5C LAP3 HNRNPL TGFB1 PDCD6IP CWF19L1 NMT1 LTBP4 MDH2 NAA25 ILF2 PFKM RBBP4 USO1 DOCK7 PFAS COL6A1 AP1B1 RPS3A ALDH7A1 CHMP1B PSMB4 TENM2 TLN1 DCAF4L2 ANK2 RPL6 DBN1 PRDX6 CDC37 DEK LSM2 BLVRA FN1 MTDH TCP1 HSPA4 CAND1 EIF2B3 DDB1 EFTUD2 FNBP1L DDX39B KPNB1 MSH2 B4GAT1 DYNC1I2 NUP214 GCN1 DCTN4 IPO8 TUBG1 POSTN OLFM2 EHD1 PTK2 MANF RPSA NXN UGP2 QRICH1 TLE3 RTRAF SEPTIN9 CMAS TOMM70 MYADM RBM3 TP53BP1 BAG3 ITM2B LMNB2 GINS1 PTPA FGF20 TRAPPC8 MCMBP INPPL1 PABPC4 ARPC2 DDX39A PAICS MAGEA4 MCM2 DUSP3 DPP3 PPCS PSMD1 HNRNPM COL5A2 CSRP2 ACLY AIMP1 PWP1 PCNP SZRD1 SH3GLB2 FXR1 ATF6B MVB12A KIFBP ZC3HAV1L KARS1 MTAP LUC7L2 CNOT9 TALDO1 HOOK3 ALDOA THUMPD1 UBA1 FARSB ACOT7 UNK CLASP2 STAT1 DNAH1 THBS3 IDH1 MIF SUGT1 RPL18 CCT6A KTN1 LANCL1 PSMB2 CARHSP1 PPWD1 CHST3 IPO7 ENO1 APPL1 SMC2 SRP14 ZNF428 DUT PYGL PTPRF CSTF3 DR1 PSMD9 SUPT4H1 NME3 RPL8 TGFB2 PLCB3 LSM6 BOP1 COPB1 DHX29 AAR2 EIF3J CAPNS1 RO60 ANXA1 RPL7A PSME3 STK24 CAPZA2 CTPS1 ARF3 NDRG3 SEC24C SEMA3D RAP1B SNRPD2 TMEM132A OSGEP DIS3 ZNF598 POTEB PSMA7 MOB3A SMC3 MRE11 HDAC2 AAK1 PDAP1 OGT RBM10 DARS1 PSIP1 TPD52L2 NOTCH3 METAP2 RPL12 GRN OTUB1 BRK1 IWS1 UBLCP1 NRBP1 CDKN2AIP NRG1 CKAP5 SEMA3C WDR82 ROCK2 ACTB NUDT21 RPL10 DDX1 FN3K PPFIBP1 AHCY ENY2 MMP11 GIGYF2 RABGAP1 G3BP2 CDK1 HNRNPH1 ARF5 UBE2Z RPL29 U2SURP NME1 PRPSAP1 CTNNA1 DLD SERPINE1 VTN ACP1 TUBB8 SRRM2 RPS3 PPP2R5D LZTFL1 ZW10 AP1S1 COPZ1 HNRNPUL2 CBX3 RPS21 VWA5A DLG1 DDX19A SNRPA APOE COL12A1 PARP1 STAG2 CCT4 ATP6AP2 BTF3L4 ISG15 EIF4E AKAP12 PSMA1 DNAJC8 GTF2I SNRPA1 SRP9 XPO1 EHMT1 TIMP1 PSMD4 PRKAA2 UBA2 HNRNPU ITIH3 PSAT1 RDX MBNL1 PPP1CC SRSF1 TRIM25 TMA7B ARFGAP3 NAA50 PFN1 MAPKAPK3 STMN1 EIF3F IGFBPL1 APOB PGK1 HSPE1 SRSF4 MT1X LIMD2 GLO1 SRSF3 EXOSC7 EIF4G2 NAP1L4 HGS CDV3 XPO5 TPP2 BLOC1S1 ROBO1 TATDN1 RAD50 SGTA PCBP1 HUWE1 SMG9 SPIN3 GFPT1 FLNB VARS1 PMM2 PSMB5 MET STRAP CCT8 PKN2 DNM1L EIF4G1 MMP10 ANXA6 SARNP ARFIP1 POLR2A TRMT1 PTPN11 VTA1 RPS18 RPUSD2 SAFB PRMT5 HSPA8 EXOC4 CDKN2B RPL23 NIBAN2 CNBP OSBP GNB1 NAP1L1 NUDT2 NMD3 INTS13 GTF2F2 RBM25 PTPN23 COMMD8 ARHGEF7 CBL PICALM AP3M1 ADGRL2 NCKAP1 USP10 PLOD1 HNRNPDL ECPAS TARS1 ABCF1 NARS1 SUMO3 PPIB DNAJB1 A1BG ELOC SUPT5H COPS7A PLIN3 EEF1A1 TIGAR GSN MDK RPA2 PSMA3 RECQL MAP1S FSCN1 SART3 EFHD2 HNRNPR PALLD FLNA NASP CARM1 ACIN1 CSE1L POLE3 YWHAQ CTNNB1 CCT3 ANGPTL4 AK1 WARS1 LMNB1 FAM3C PPP1CA PRPF8 HMOX1 HSPA5 RNMT TIMM13 LSM5 ANXA3 NXF1 CLIP1 CHMP2A PRKAR2A CPOX SF3B1 PHF14 TDP1 CLSTN1 GSTM3 MYH10 APLP2 ACO2 PSMD7 RPS14 PLTP PPME1 RPS13 ELOB MID1 CD81 EIF2S3 SF3B3

Column: media-2.xlsx-DDA_R3-Unnamed_3
Genes (1488): CYRIB RAB7A RUVBL2 AP2B1 DDX17 APLP1 GET3 ACTR10 EPN2 SART3 SEPTIN11 KPNA6 PPP1CB CLIC1 MYH10 COPG1 PPP5C MGAT5 HSP90AA1 NOP56 SRRM2 CSTF1 PRDX3 TIGAR LMNA RBM10 MOB3A HNRNPAB ZYX SEPHS1 ARPC3 GGH LYPLA2 EZH2 WDHD1 LUC7L3 SNRPB AARS1 PPME1 CAST TMOD3 MMP10 PRPSAP1 PPP1CA DDX42 RCL1 CRIP2 CAND1 NXN PTPRS EVA1B PCBP1 UBE2N ESD SRP9 TJP1 B4GAT1 COL5A2 KRT10 RPL4 DCUN1D1 GNPNAT1 PHF6 PSMD8 ME2 HNRNPK LARP7 SSRP1 RPS9 STAM PSMD1 BPNT1 RAVER1 BAG3 LTA4H TUBB6 CHMP2A LIMD2 USP14 GNB4 UPF1 WDR5 PLPBP STRAP EWSR1 SEMA3F PDS5A ELAVL1 TIA1 SETD3 PSMB6 MARCKS CNDP2 GASK1B COL6A3 GTF2F1 GDF15 COPB2 GLMN DPYSL4 VAC14 PFKM EIF2B3 EXOSC8 PABPC4 ATXN10 MYH9 RAB3GAP2 CCT3 SMARCA5 PYGB USP48 SMARCD2 PHGDH NAPA KIF1B VPS26A EIF4B C1orf174 HOOK3 NANS ACTR1A RAB5C CSTF3 PSMC3 UBTF HNRNPA1 GPI COL1A1 POLR1C RNF213 OSBP APOE UBE2E1 PFKP VAT1 NAA10 MYADM SBNO1 PRPF40A RPS5 HDGF TTC1 SNX6 IGF2 FAM50A WIPF2 NEDD1 NCAPD2 PPIB SRSF7 ARHGDIA FBLN1 MMP11 NUDT21 RTCB FLNB PCMT1 ACBD3 LAP3 PRKAR2A MAPRE1 AP2A1 RCC2 TMPRSS7 H1-4 RABGGTA NIBAN2 PPP1R14B MCM6 SNRPE DHX9 AP1G1 PFAS CAB39 SNX1 COL3A1 TIAL1 METRNL AHSA1 RBM25 DR1 PSMA6 GRHPR PPA1 SARS1 GAMT EXOSC6 AGRN PSMC1 PLOD1 JPT2 PPT1 ITIH3 AFDN PRCC PSMD7 GNAI2 RNPS1 MVP MOB1B PRKG1 GSN RPSA PDS5B PSMD14 GGA3 ACTB MRTO4 TENM2 ACO2 SMC4 RPL14 CIAO1 TRNT1 ZNF706 ADGRL2 FIS1 TCP1 DRG1 NOTCH3 EXOSC5 APEX1 MCTS1 NUP93 NSUN2 H3C1 UBE2E3 CDV3 EIF5A GLG1 GALNT2 PPP1R8 SRPK2 EZR WDR1 RPS18 LMNB2 UBE2O C9 QDPR COLGALT1 PSMD5 UBA6 RAN GNAS CARM1 ZNF622 CFL2 EEA1 NASP MYEF2 SMARCC1 VPS37B VPS29 VPS35 SEPTIN9 TMA7B PSMD2 AP1S2 H1-5 ILF3 RBM39 CHRAC1 CLSTN1 POLR1F ECPAS RABGAP1 TSC22D2 RNMT SRR POLA1 F2 BLVRA HNRNPDL PSMA3 GSTP1 TPP2 CSTF2 ARPC2 NUCB1 RPS25 IST1 SHPK STK24 CAP1 TIMP1 GPC3 PARVA HSPE1 NPLOC4 SMC2 YWHAG SEPTIN7 ARF4 POLR1D HNRNPL RAE1 ACACA RANGAP1 HNRNPUL2 DACH1 CHMP5 RNH1 SERPINF1 CUTC SKP1 DOCK7 TNPO3 UBQLN2 FBXO2 PDCD6IP ANKRD40 RPL19 PLAT HNRNPA2B1 PDLIM5 RPL10A TMPO SPIN3 PLS1 DPF2 ACTG1 SEC31A NIT2 AKAP8L CORO1C IPO8 HMGB2 CNOT1 PRG4 RPLP1 VBP1 UTRN TUBA1A EEF2 PSME2 DUSP12 GPD1L GNAI1 RPS16 TP53I3 THBS1 RSU1 COPS3 RPAP3 XRCC6 CCAR2 PFDN2 TK1 RUVBL1 VRK1 DEK PRPSAP2 YARS1 TOP2B H1-3 MRE11 MAP1LC3B2 TFPI LMNB1 DPP9 AP2A2 SORD PSMD3 DYNC1LI2 RPL27 YBX3 MDK GABPA HARS1 STAT1 CPSF6 SCFD1 UNC45A TBCC PFDN4 MYL6 USP10 COPG2 STMN1 EFHD1 DNAJC8 SF3B6 SERPINA7 ST7L SLTM IPO9 TWF1 CCDC80 CHST14 PKM SF3A1 HSPA5 H1-2 NAMPT SDCBP ADAM10 MPG RPLP0 CIAPIN1 ELP2 UBR4 CSDE1 PITPNB DCTN1 MAPKAPK3 AP2M1 IREB2 XRN2 PSMD6 PSMG1 CEMIP2 CPOX IGF2BP3 CXADR NACA TPI1 RANBP3 H2AZ1 APLP2 KTN1 GNA13 IRF2BPL SRRT STIP1 AASDHPPT LOXL2 NPM1 LANCL1 CORO1B YWHAE RPL29 IGFBP4 PSMA2 CCT6A STAMBP HSP90AB1 HGS EML4 BTF3L4 TRAPPC3 LONP1 TRIM28 RAP1B ACTC1 ISYNA1 ABI1 HDAC1 ALDOA VIM EIF2B4 KARS1 VASP RTF1 CFI SF3B1 YWHAZ USP5 PPP2CA SF3B4 TLN1 MCM3 ELP1 RPL8 VTN CLIC4 EFTUD2 TP53RK ENAH MIF PPP2R1A RARS1 SEC24C PDIA3 ALYREF CAPRIN1 UBLCP1 IPO7 EEF1B2 TOX3 PSMA1 PSMB2 LEMD3 MTHFD1 RPS4X FSCN1 COL6A1 LSM7 SUGT1 ADSL ACP1 XPO5 COMMD8 UGP2 MANF DNM1L TUBGCP3 TCERG1 XPO1 SMCHD1 GMPR2 BAX USO1 A2M EIF4E LRRC40 PPP2R2A EPB41L2 NUCKS1 DNAJC7 SERPINB6 KRT35 TGOLN2 SNAPIN IGF2BP2 IQGAP1 PSMC6 RPS14 USP24 POLE3 SPTBN1 GSPT1 EIF3J EIF4A2 FARSB RHOC ADH5 PITPNA COPS7B CHD4 MVD DDX39B DCK NARS1 SNX2 NEK9 NPM3 PFDN6 LRRFIP1 DDX19A SEPTIN8 EIF3K SND1 AHNAK PRMT9 REEP6 COL6A2 ZNF207 UBA1 RSF1 METAP2 SRM RBBP4 RHOA NCBP1 SNRPA1 TOMM70 QKI RPA2 PSMG2 SARNP HEXB DNAJC9 EDF1 UBE2D3 EIF2D SHMT1 CUL1 PSMC4 CARS1 KLC1 CST3 LZTFL1 CAPZA2 PGM1 MARS1 LASP1 EHD1 AGO1 RPS8 CNN3 ARL6IP1 MAP4 MYG1 ALDH7A1 ELOC CD81 ANGPT2 ACOT7 ITIH1 HNRNPU G3BP2 ATP6V1C1 TCOF1 AHSG TP53BP1 RCOR1 RMDN1 CCZ1B CAPZB FGF20 SNRPD1 FASN ASRGL1 BCAR1 IGF2BP1 MRI1 HBA2 ATF6B TIMM13 ETFB THBS3 RPS20 PSMC5 CNOT9 UBE2S TRAP1 SNU13 MAP3K14 RBM8A HNRNPC H2BC12 UMPS GTF2A2 EIF6 GCN1 TKT TUBB3 GANAB UFD1 ELMOD3 CAMK2D EIF3H PLP2 ANXA4 LUC7L RPS12 DYNLL1 YAP1 WDR89 RPL3 PLG SAE1 RPL30 RBMX G3BP1 PSME1 SBDS EIF3F DTD1 IGBP1 MTDH SNF8 STAG2 CNN2 RBM3 SLK APRT PPIA UBE2M EFEMP1 LSM2 POLR2A RAP1GDS1 GMPS ECHDC1 TALDO1 COPS2 KRT1 PSPC1 PRKAR1A ARHGAP17 CBL LDHB PTBP1 NLE1 GPC1 RO60 TNPO1 TIMP2 FN1 MOB4 DBN1 TUBA1B H2AC11 HSPA1A TAGLN2 PSMD9 RPL23A DNAJA1 PTPRF HEXIM1 NAP1L1 USP7 NMT1 ROBO1 TSN RPL23 NAE1 DNMT1 SF3B5 TXNRD1 AIMP2 RBM12 SPAG7 MYL12B MTREX PICALM IWS1 SEMA3A PAK2 COCH QTRT1 HGFAC DDX5 EIF2A TPM4 VARS1 RPS6 LUM KDM4A LRRC47 PAXX FKBP1A SNRPD2 CSNK2B PA2G4 PSMA5 LRRC59 SMARCB1 PIN4 FAHD1 GNE RPS15A RPLP2 LGALS1 ERP29 PUS7 PLAA RRM1 EIF3A CHST11 PSMB1 GART DLG1 CKB TLE1 YBX1 LARS1 CCDC25 FKBP4 SLC38A10 PRPF8 LAMB2 OXR1 PDAP1 EXOSC1 UBE2K NECAP2 SRP68 SF3B2 BZW2 ADRM1 FXR1 MTA2 WASF2 CCT8 PHF5A DDB1 SMAP1 RPL12 MACF1 GEMIN5 TFRC ALDH9A1 UCHL5 LSM6 ITIH2 MAGEA4 SWAP70 ADGRG6 C3 AP3M1 HMGA1 PLAUR PCID2 RPA1 TUBG1 GTF2I DYNC1I2 SPR MCM7 PDIA4 PARG OLFM2 NCOA5 ANK2 DNAAF5 DNM2 APP DDAH2 CUL5 CPSF1 THUMPD1 IDH1 ICAM5 UBE2V1 CD9 NUP62 TGM2 EXOC4 PURB ARHGEF7 SMS SNRNP70 TUBB2A ATG3 DST TAF15 GSTM3 ABCE1 MCMBP GRN SMARCC2 ISG15 CCN2 HOMER3 UFL1 SUPT6H SF1 COL4A2 PTK2 ACAT2 CSTB RPL6 PSMB5 RPL17 UBE2L3 OGFR CAD AHCY SUMO3 NAA50 RAB1A VPS28 NSFL1C OTUB1 MFGE8 UBA3 AP3S1 GLO1 ATP5F1B ALDH1A1 PRDX1 HSF2BP RTN4 COPZ1 WTAP COPS6 PLRG1 COPS5 PAICS HSPG2 HNRNPF ACTL6A AK1 NSF ANGPTL4 PRMT1 ARCN1 UBE3A PLCG1 ZFR DCPS SHC1 NOLC1 HSPA9 SERBP1 PAFAH1B2 EPHA7 DAZAP1 USP8 SH3GLB1 MT2A IARS1 PPP6C XPO7 DDI2 DIS3 EEF1A1 EIF2B2 RPS11 CDC73 ADAMTSL1 VPS36 PGK1 PACSIN2 BASP1 HSPH1 TPR CCT7 SEC13 ACTBL2 LGALS3 PDLIM1 HMGB3 CDC42 TUBB4A EEF1D HCFC1 RPS3A S100A11 ANXA2 GSTO1 CHERP BCCIP GFPT1 CCAR1 BUB3 CCT5 TSLIG3B HSPB1 UBB EPS15L1 MID1 KDM1A CKMT1A DKK1 SRP54 COL12A1 RNASEH2A PLCB3 MAT2A PRKDC PAFAH1B1 PGD PPID SEC23A TSG101 ENO2 CBX5 EEF1E1 PSMD12 ZNF326 PFN1 CUL2 HNRNPD ATIC CHMP4A SNRPF FEN1 ADAR EPN1 YTHDF3 RCC1 ACAT1 AHNAK2 ATP6V1B2 THBS4 CHMP1A TUBB DHX36 TWF2 HDAC2 SWT1 ETF1 EML3 PPAT ROCK1 FAM3C CAP2 COPS8 OGT UBE2I EGLN1 RAB11A RPS2 SF3A2 NUCLEOLIN ANKFY1 AGO2 SF3B3 SMC1A EEF1G PPP1R12A ACOT13 SEPTIN2 PAFAH1B3 LARP1B HSPA4L HBB PREP AP1M1 CLASP2 NCAPG BTF3 PDIA6 BUD31 TARS1 PSAP PCBP3 LCK SNRNP40 IPO5 HMCN1 TXNL1 APOH TKFC MDH1 EEF1A2 VAPB OLA1 UBFD1 MAP2K2 EIF4A1 API5 HSPA8 ACIN1 KPNA4 H4C1 EIF1AX ARPC4 SRSF1 SEC22B POLR1A CUL4A ACTR2 EIF3M TATDN1 MCM2 CLUH EIF3E FN3K HNRNPA3 EIF3B ALDOC SERPINE1 PSMD13 NRG1 MDH2 AFP KIFBP NUP50 SMU1 MARCKSL1 LIMS1 PSMA7 RPL15 CBX3 GLRX3 COTL1 ACLY UBL4A CAPN1 CSE1L EXOSC4 WNT16 RBBP7 GSTK1 NPEPPS FBXL18 TCEA1 DIAPH1 TBCE PDGFC ELAC2 PSMD11 PUF60 MDC1 ADISSP CHST3 NCKAP1 ACTA1 PPCS STAT5B STRN CNBP SUPT5H GYG1 FUS CSNK1A1 LTBP3 BCLAF1 AIMP1 RAC1 ITM2B POTEF GNB1 TBCB FAT1 KLC2 CCT4 COL1A2 KRT9 BAG6 IRF2BP2 ST13 PSMD4 FJX1 LTBP1 MACROH2A1 COPA APOB RPS24 DNAJA2 NUMA1 SUPT4H1 LUC7L2 DBNL TBCD CAPZA1 CARHSP1 U2AF1 CKAP5 RPS13 RPL7 ARID1A IGFBPL1 METAP1 ANXA11 COL18A1 PTK7 PWP1 POSTN KPNA2 PCNP H2AC4 ARID1B RRAD PSMB7 SYNE2 DUT EIF4G2 PDCL3 GOLPH3 RPL13 PAIP1 AIDA MAGOHB SNRPB2 NHERF1 VTA1 PANK4 LYPLA1 CSTF2T NUDC RBX1 HAT1 CFL1 GDI2 PFKL SRP14 SMC3 RPL22 LUZP1 C1QL4 ABCF1 NRBP1 ACTN1 CLEC3B SEMA3C STK26 PLIN3 CLINT1 EIF3I KIF5B PPP2R5D ESYT1 TRMT1 QSOX1 AIP AP1B1 GARS1 ARPC5 POLR2E SRSF3 KHSRP DDX23 NUP54 PFDN5 CTNNB1 WDR77 EFHD2 SMG8 PRDX6 CHORDC1 SNRNP200 LDHA TES ATP6V1A ITPA C4A ACTN4 SMARCD1 APPL1 RPRD1B COPB1 SUPT16H LRBA RACK1 TPT1 TRMT112 FAT4 NAP1L4 PCBP2 IGFBP2 COPS7A PCNA AGFG1 DDX6 DNAJC17 RPL18 RANBP6 VPS4B RNF7 MTMR6 QRICH1 KRT2 ADAMTSL5 GAPDH CBX1 GMPPB OPA1 RANBP2 TARDBP DNAJB4 CSRP2 BLOC1S3 KPNB1 NME1 HMGA2 STXBP1 STRN3 CLU DTYMK NDRG3 GIT1 PPP2R5E NAA15 CTNNA1 DDX3X PPM1G MT1X RRBP1 HPF1 RECQL SFPQ MBNL1 FARSA NME2 UBA2 BZW1 PMM2 RPS26 FKBP3 DSTN HSP90B1 DHX15 U2AF2 DCTN2 TGFB1 CORO1A KBTBD11 TRIP12 HSPA4 SAFB RPS3 AP1S1 GOLGA3 PYGL IGF2R ILF2 AKAP12 TBC1D24 DAG1 MET ACTR3 DRAP1 KIF21A EXOSC7 TRA2A FSD1 SYNCRIP TUBB4B CPNE1 CD109 RPS23 TMEM132A PPP1CC CDC37 SGTA MSN CMAS MATR3 DARS1 HIP1 SPAG9 LSM4 RPL5 MOV10 FNBP1L PSMB3 MICAL1 PSMB4 CTPS1 ANXA1 RDX RTRAF TOMM34 AAK1 UBAC2 PHF14 RPL37A ETFA GAPVD1 RAB6A PSIP1 HUWE1 SZRD1 EIF4G1 ISOC1 SF3A3 USP9X SH3GL1 PAM MRC2 CDK1 VCL SERPINF2 CS CSK CACYBP PRMT5 DENR QARS1 CYFIP1 RTCA DDX46 COL11A1 NRDC HNRNPM FUBP1 DBR1 WARS1 EIF3D RRP9 THOP1 ROCK2 THRAP3 EIF2S1 EIF4A3 HMGB1 GC PLEC PFN2 DCTN4 RANBP1 HMOX1 EIF5 ZW10 TRIM25 UBQLN1 IPO4 EIF5B PARP1 SRI PSMC2 MAPK1 PGLS ADSS2 YWHAQ PTPN11 MCM4 TGFB2 G6PD DDX21 TOP1 CCT2 SPTAN1 SNRPA MAP1B VAPA AKR7A2 SIRT6 HSPD1 WDR82 TUBB1 FLNC PFDN1 ARF3 PDCD6 CLASP1 PAPSS1 MTAP HNRNPH1 IMPDH2 TRAPPC6B ASNS NONO ARID4A NOP58 EIF3L PRPF19 TUBB2B FERMT2 RNPEP EIF2S3 XRCC5 NELFE DDX1 CSRP1 GNB2 ERH L3HYPDH ATP6V1H BAG2 ARHGAP1 CAPNS1 A4GALT RNF25 EIF3CL CMPK1 PCM1 YKT6 LIN7C VCP CRACR2B TUBA1C CLTC ZC3HAV1L COPE BLTP1 SMARCE1 HNRNPR EPS15 PNN ITIH4 SNRPD3 ATP6AP2 EPRS1 AKR1A1 KRT14 TENM3 PGAM1 H1-0 UBE2Z DPYSL2 ARPC1B AAGAB DUSP3 KHDRBS1 PSMA4 SUB1 RSL1D1 CRMP1 ENO1 LSM5 NMD3 RPL11 LTBP4 FLII PSME3 MCM5 PRPF4 RPL7A PRPS1 PRKAA2 DYNC1LI1 COPS4 GTF2F2 BLVRB ENSA FLNA PABPC1 PDCD10 MSH2 STAT3 UPF2 TFG EPHA2 RAB21 USP39 DNAJB1 CYCS DYNC1H1 SSB UGDH
